Paper: PMC12000370
Gene lists read by software from the paper's tables and supplementary files (Rummagene). Names were converted to human gene symbols, whatever the organism studied; row order is not kept.

Column: 41467_2025_58809_MOESM5_ESM.xlsx-Supplementary_Table_3-Antibody
Genes (11): NR1H4, ACTA2, MTA1, YAP1, CTNNB1, HDAC1, SPP1, CYP7A1, CHD4, TEAD4, GAPDH
